Paper: PMC6238389
Gene lists read by software from the paper's tables and supplementary files (Rummagene). Names were converted to human gene symbols, whatever the organism studied; row order is not kept.

Column: LSA-2018-00039_TableS1.docx-1-Gene
Genes (15): HDAC7, HDAC6, HDAC10, HPRT1, HDAC1, HDAC11, HDAC9, HDAC8, HDAC5, HDAC2, HDAC3, HDAC4, CD4, CCL2, GAPDH
